Gene lists read by software from the paper's tables and supplementary files (Rummagene). Names were converted to human gene symbols, whatever the organism studied; row order is not kept.

Genes (651): AAAS, CHD8, MAPK1, INKA2, TTC19, MICAL3, DUSP6, SPTBN1, SERTM1, TMEM242, NUDT9, XTBD1, BCL7B, METTL13, DIPK1A, SUPT4H1, ARHGEF9, PROM2, HRK, NRIP3, MLST8, STAT1, CDC40, LZTR1, SIRT3, PAK2, CAMK1G, MAT2B, MFF, PKM, CDIPT, MAPK8, AMPH, PI4KA, CALB1, SLC2A3, PHF8, GLRB, PDHX, MORC4, CHRM3, KCNAB1, CALM3, NRGN, SLC39A10, SRPRB, RARRES1, P2RX5, ETS2, MAP3K3, CDADC1, CAMK1, IL1RAP, RAB1A, SLC25A19, PTBP1, RAP1GDS1, TCEAL7, SGTB, GYPE, SMYD3, HOPX, RIOX2, KPNA1, RFK, SLC31A1, APOO, UQCRC2, PTPRR, CEBPZ, ERLEC1, EIF4EBP2, RO60, GRM7, RGS3, FEZ1, EYA3, CFAP36, AP5S1, BNIP3, LDHC, STX1A, PCMT1, SARAF, GATAD2A, RALB, ZKSCAN2, PTHLH, CCNDBP1, NDUFA5, ABL1, SNAP25, NECAP1, PCNX2, ASPH, THYN1, PRKCB, BDNF, TTC8, SELENOH, ARL6IP5, ATP6V0E2, TAC1, GABRA5, REEP2, RPS6KA3, RASGRF1, MAGI1, CREB3L4, PRR14, ATP2B1, DCAF6, GET3, NDUFA9, GRPEL1, CDC42SE2, RIT2, OXCT1, SAMD7, PPP4R4, TUT4, ERP29, UROS, YWHAB, SLIT2, ZMIZ2, RSPH3, GNA12, DNAJA2, CHST14, MDH1, ARMC10, CAPZB, NBEAL1, UBE2F, ZMAT3, SYTL2, COMMD10, RFX1, GNB5, SEC61A2, GMFB, CYRIB, FN3KRP, GLMN, DGKB, NFS1, EFR3A, PGAM1, SMARCA2, DLG1, ST3GAL5, MACROH2A1, PCYT1A, ACTR10, CNPY4, PCBP4, NDUFAF4, SERGEF, CYB5D2, TCEAL5, NDUFB5, CACNB2, TET2, PDK3, PSMC2, RTN4, ACOT8, S1PR3, C2orf80, ARHGDIA, TM7SF3, MRPS25, RBMX2, EPOP, PEX11B, PRIMA1, KATNAL1, GTF2A1, TAF4, SPINT2, GPR3, GNG3, PAK1, ASCL1, MYO9B, SH3KBP1, RER1, PRPS2, FRAS1, FBXO34, CAPZA2, FOXRED1, RGS12, NIF3L1, SNAP47, GGTLC1, HEXIM1, RAD51C, ZNF558, GDE1, COA1, TMEM205, CD99L2, EMC4, SMIM11, EEF1B2, MAPK9, CCDC136, OSBPL1A, TRIM44, PRSS2, CMAS, MAL2, CERT1, EPB41L4B, PHF21A, PIK3CB, PANK2, LANCL1, NDUFAF3, CRELD1, ZNF254, PFKP, LRPAP1, FLOT1, PEF1, POMGNT2, STXBP1, PRELID1, TMEM39B, LRRK2, ACP1, B4GALT6, CBFA2T2, NSD1, PDZD11, SMO, SNU13, DYNC1I1, DNAI1, RASSF5, TM2D3, APP, FFAR4, SNX3, PITPNB, CPT1B, GDA, NDUFS2, DHX58, ALDOA, ANXA7, DHRS7B, PMM1, VAPA, MAP1LC3A, LDHA, TYRP1, TSPO, CNTN1, BAZ2B, NLK, PRR12, MAN1A1, KRT5, SETD3, POP4, SDHB, KHK, MAEL, DCHS1, PATZ1, PEBP1, IDH3B, CELF4, TLN1, KCNC2, ART3, UBE2V2, ATP6V1D, GDI1, PARP16, ARPP19, FAM241B, NAA16, FANCG, DRD1, RAB18, NKIRAS1, COPS5, FABP3, TAX1BP1, HAX1, SPEN, TMEFF2, CHD4, TPM3, BPTF, AFG3L2, FGF14, ZC3H10, VKORC1L1, OLFM1, ZNF3, VAMP4, TRPV1, COG8, WAPL, SNURF, BCAP31, SUCLA2, KCNMB2, MPC2, MAPK10, MKS1, NBEAL2, CCDC142, CDH18, NARS1, ATOH7, TIGAR, WRNIP1, KCNN2, SRPK2, SELENOT, CREG1, ATP6V1B2, DIP2C, TMEM183A, ADTRP, GABBR1, KRT222, TOM1L1, TSGA10, CDKN2D, LSS, CRH, PER2, MACF1, NPTN, RAB6A, ARL6, ATP6V0A1, PCDH8, RND1, SCOC, DKK3, DNM1, VMP1, APLP2, TAF9, TNRC6A, UQCRFS1, BTN3A1, ATP6V1E1, TRIOBP, CDH10, PLSCR3, TIMM10B, TRUB1, APOM, PRKACA, SLC41A3, FGF12, PIAS4, PKIG, NFATC3, RIMS1, ARHGEF25, SPAG6, COXFA4, GSS, RNF14, STOML1, ZC3H12C, TCEAL1, FBXL2, ATP2A2, TAF7L, GLS2, PIN1, SMARCC1, IDH3A, SCAND1, MED8, FBLN7, ABHD12B, CAB39L, SDHAF4, DNALI1, CCDC120, M6PR, HLF, PIM1, PITHD1, DIRAS2, SLC39A3, TSPAN32, WDR17, RBFOX1, AARSD1, DDC, TBPL1, CD2BP2, TRAP1, ST8SIA3, MYO5A, KCNIP4, PPP2CA, ATP6AP2, LARP6, BEX3, ANKH, RGS2, PRKAR1B, ARL6IP6, GOT1, SERINC3, ASL, BSCL2, SERPINF1, RAB6C, PHKG2, RBMS1, SLC25A14, GAD1, WDR41, TAS2R19, LRRC2, CCDC28A, RBM15B, NAPA, THOC2, STXBP5, TMEM33, SNX6, SLC6A15, NAPG, FBXO3, SLC32A1, CNTNAP5, POLA1, COQ10B, PPCS, ZNF609, PCP4, FAM3C, CPNE3, CDK20, DNAH9, EPB41L3, UXS1, FBLN1, PPTC7, VWA5B1, HTR5A, AP2S1, MORF4L2, IARS1, ATP5MC3, PSMD7, FBXO46, SNX10, ABCG1, RHEBL1, SCG2, SULT1A1, GGCT, DUSP3, LSM4, UXT, OXR1, PFN2, EPS15, SNAPC5, NIT2, CYP2E1, NCR3LG1, ACOT7, GRIN1, TMEM14A, AP1S1, RRAGB, CAMK4, PPA2, THOC7, AKAP5, KLC1, MAP1A, RBM19, DLD, ATP6V0D1, ARPC5L, MORC2, PPP3CA, ADAM23, ACADSB, TRABD, ASS1, SLC25A27, HPRT1, GABARAPL1, RNF128, FEZ2, PAPPA2, SNCA, LMNB2, PAM, AGK, P3H1, SRD5A3, PPP1R7, EDC3, RAD54L2, CROCC, ICA1, HAGH, PPP1R2, SLC29A1, ATP6V1H, TBC1D28, TMEM196, RASGRF2, DNAAF9, BAHCC1, PITPNA, BCAS2, NDUFB3, VSX1, SULT4A1, ABCA5, TPRG1L, TNNI3K, POLR2E, ANKRD6, INO80C, LGI1, CHRNB3, ITFG1, KCNH5, MCHR2, DNAAF5, RTN1, PIAS2, CAD, CARM1, NRXN3, JUP, OAZ1, MPST, LTAP1, DDR1, HTR4, PLEKHB2, PPDPF, TRAPPC3, UBXN8, TUG1, PRR15L, METTL1, SNX17, EHBP1L1, A4GNT, PHC2, NELFA, SYN1, RAB4B, CADPS, PABPN1, ROGDI, SH3GLB2, DCLK1, GEMIN5, CFAP47, HACL1, SLC22A17, ARL1, ASAH1, GYG1, HNRNPUL1, EDIL3, RNF11, KMT2E, PRSS3, NDFIP2, TPM1, NUMA1, FBXW7, RAB5IF, BMAL2, UBQLN1, MAPK7, DMAP1, COPS4, RSF1, MBD6, ASB6, RLIG1, PHKA2, DDX24, ARAF, RBM11, FBXO9, UQCC1, NUP214, EIF5, PIK3R1, RTL1, SPIDR, POLR2K, SLC2A14, DNAJA4, PACRG, PSMD8, HSPH1, TMX2, SLC25A11, LGMN, DLAT, CTSD, QRICH2, PIERCE1, BABAM2, TSFM, ARPP21, STARD10, LINGO1, EHMT1, NEK10, TMEM9B, DDHD2, MAPK12, DAPK3, RTBDN, CRYM, RFPL2, ATP6V1G2, AS3MT, MICAL2, BUD23, SYT5, ADK, PRPS1L1, UBXN2A, SLC25A40, AK5, PCDHA5, ANKS1B, BMERB1, RGS6
Column: mp2013197x7.xls-Sheet1-Unnamed_1
Caption: Click here for additional data file

Paper: PMC4051592 (part 2 of 2)
